Paper: PMC12627835 (part 2 of 5)
Source: Rummagene, which extracts columns of genes from supplementary tables. Genes are given as human symbols even where the study used another organism, and not in the table's order.

Column: 41598_2025_24352_MOESM3_ESM.xlsx-pancreatic-Genes
Genes (1492): KCTD6 PCNA RAG1 LMTK1 SLC2A1 SCRN1 ZNF554 SNX6 LRRC59 PELI1 NEURL2 CYP4F11 EIF4G1 CTTN PPP2CA SYT7 PITPNM3 OXCT1 FN3K PML XAF1 CASP1 MUC4 SGMS2 PTMA PAK1 ANKRD50 NDUFA13 NOC4L DPY19L1 CSNK1D GNAS ZNF132 TRERF1 KCNJ11 MAST3 EFNA4 HTT PDIA6 GNB5 TBCB CNOT6 TRNT1 RRAS2 SRRD IRF2BP1 SLC39A1 GTF3C5 SMURF1 NFKBID FHDC1 RAD21 FLYWCH2 DPY19L2 NUP37 RBMS2 ASTN2 TTYH2 RHBDD2 AKT1S1 SEMA6D USP11 SRRT MMP12 ZNF207 SLC25A4 CLPTM1L GLI2 SLC16A1 TSPAN14 DENND4B USP25 SNCG PNMA2 GSDMB ZNF121 TOP1 TJP3 SH2B1 KDM1A ZNF71 ATIC TMEM88 VANGL1 BIK BTBD10 CIZ1 TBXA2R TSGA10 HTATIP2 RPE POLD3 PPP2R3A GREM1 IL1R2 CC2D2B UACA SEMA4B TNFAIP8 CLSTN3 ZNF579 NRM TAX1BP1 SP140L ZSCAN22 BUB1B SOX17 CAST FEM1A APBB1 UTP23 IER5 USP19 SOX5 SPDEF HMGA1 RALA IRF6 ZNF76 CIRBP CAMTA2 SV2A UBE2J2 STMN3 MITF PCIF1 PVRIG KLF6 FBXO6 IFI16 TSKU GNG12 TBKBP1 KL ORAI2 PPM1E MST1 DCTPP1 ARHGAP18 BIRC5 BUB3 AFAP1 IGF2BP2 NLGN4X LTBP1 ZNF821 ZSCAN18 PLAU COL8A1 EPM2A LLGL2 FKRP POM121 USP6 TGFBI ZNF248 ZBTB8A CHD3 PCSK6 TMPRSS13 EXPH5 GDAP2 SLC4A8 LRRFIP2 ARHGEF19 LZTR1 ASCC1 EIF2S1 PLCG1 ARSG RHBDF2 TRIM38 RNF216 MX2 INPP4B EI24 S100A1 GALNT6 PRMT5 RASIP1 DGCR8 DLGAP4 CNTROB ZNF114 PBXIP1 BEX1 FXR1 ATP8A2 KANK4 RHPN2 LUC7L IFI27 ZNF777 LRRC8E SH2D4A ZNF23 AFF3 TOM1L2 NEK7 GINS3 RAB27B ACSF2 VAMP8 PDP1 FXYD6 DEF8 CNDP2 DUSP8 LETM2 EIF5AL1 PEG10 SYNCRIP BLM DGKA RABEP1 HDAC4 SH3TC2 IKBKG SLC8A1 MTMR2 RPL39L CELSR1 ANO6 KCNA6 SLC38A2 SERBP1 NMD3 UNG ALDH3B1 DTX3L DPAGT1 COLQ VCAM1 TP63 TAL1 TUBB1 NCKAP5L HMGN2 TMOD3 MTMR7 ITGB4 ELOF1 UBE2QL1 CTNS RNF123 VPS18 TYMP SFRP2 ADAMTS13 TMEM108 DNAJC18 ZDHHC5 RHBDL2 SMARCA4 NCOR2 ROBO4 MPPED2 TBL1XR1 ZDHHC3 EZH1 CTBP1 ARSI MED9 PLXNB1 RPS6KA1 EGFR COL10A1 MAPKBP1 DYNC1I1 SNAPC4 ANXA11 RAP1A ZNF488 MED16 BRSK1 POLE2 SCARF1 TRAF1 MGST1 STS ZBTB48 MOCOS CXXC1 GNAL LSS MAGT1 TMC7 SRPX2 HNRNPF FUT8 CHST10 CTHRC1 RAP1GAP2 PPP1CA KLC1 TYMS FNDC3B CNOT12 LDLRAD3 INPP5J RHOC ACSL5 EYA3 MYEF2 TCEA2 RNF157 BCL10 MTHFD2 ARID3A DISP1 COL7A1 LRPPRC EPPK1 HDAC5 WDR41 ANXA1 TTC3 ADCK1 SNX33 CASP8 BAHD1 PLEKHM2 ABCB1 RAD51C OPA1 PPP1R3E HSD17B14 AMPD2 ACD MAP3K10 DVL2 EIF1AD MAP3K13 RRAD LGALS9 MIER2 RBM6 CAV2 TPD52L1 TRIM39 SMC4 ZNF682 CDCA4 DIAPH2 U2AF2 ZNF583 TOB1 CXCL10 TANC1 GPRIN1 PALM MT1E MCF2L2 OTUD7A EXO1 PITPNA ZNHIT6 ALPK3 OTUD3 OPN3 MYCBP BTBD2 MT2A SCAMP4 PRKAR1B ARB2A RNF13 DYM GLUD2 CFAP184 CIT NBEA RCC1 SCNN1D ST3GAL5 SDC1 P2RX6 NXPH3 RAN ZSCAN2 TFEB BZW2 PGM1 DNAJC5 BTBD9 MANEAL SLC25A42 THTPA DENND1A CBFA2T2 CENPT GPR132 BCAT1 FZD6 ZNF185 FZR1 KLHL22 GNG7 KDM4B FYTTD1 TMEM86B MRPS22 SNRPG LDLR S100A10 MRPS6 RAB7A HPGD ZNF594 HEATR6 PPFIBP1 TIMM44 FAM107A PTPRE HMBOX1 RAB3A ADAMTSL4 WFS1 SLIT1 KHDRBS1 TBL1X ABL1 SEC16A PPP2R2A MAP1LC3A NDE1 DMTF1 HIC2 S100A8 SACK1D FAM3C NFASC NCDN EPB41L3 HSD3B7 CRYZ EMP1 ELMO2 POMGNT1 FLCN ATG16L1 NUDT21 TES ATL3 BATF2 SYTL4 DCAF8 ZNF517 DCUN1D1 F11R NRXN1 MATK NOLC1 ESCO2 ARNT2 GPRIN2 PELP1 GNL3 KDM6B MARK4 CALM1 MRPL16 FBXL18 TRIP12 ZBTB4 PHF1 PTOV1 DYNLL2 CST3 GALM G3BP1 SLAIN1 GDI1 SUPT6H ASPH TPM3 CD40 LHFPL2 NRL DHX30 PYGB GPSM2 SREBF1 TMBIM1 TJP2 PTCH1 PGAM4 IDE PI4KA CCDC136 TBC1D14 KLF11 SERPINA3 ITM2A FBXO10 RTF1 CRY2 WDR13 SLC25A37 VDAC1 ALPK2 SLC16A3 MCM3AP SENP3 EGLN2 PLEKHA5 DDX51 AHNAK UBOX5 AP1B1 INSIG2 IFITM1 SLCO4A1 POFUT2 ZNF148 GRAMD4 DNAH17 NCAPH COMT PLA2G4C KCNN4 TEAD3 CD109 SPTB TIPE1 NEK3 CDCA8 LRRC8B ZDHHC15 PPARG UEVLD APOBEC3D ATP6AP1 POU6F1 MAP3K14 SRD5A3 RAB9A AGTR1 ABCA2 UHRF1 IER3 ARL6IP4 ULBP3 SLC29A4 MET SERPINH1 SNPH ARL8A ABCC8 FRK GNG4 PCBP3 RAB38 KIF1A RAD52 BRD8 FANCI C1RL SLC22A3 TGIF1 TBC1D13 GFOD2 SOCS2 METTL8 PSEN1 CDIPT ARHGAP29 TCF20 CAPN2 UBXN2A PNPLA6 ZNF444 PTPRS ZBTB39 STAT4 FLYWCH1 CLCN5 PKNOX1 NOTCH4 BRCA2 HS3ST1 RUNX2 KITLG TUBA1A EDC4 PMEPA1 MAFF PAN2 SSPN CKS2 MIPOL1 DGKE NUP93 UBE2M DIAPH3 RASL10A LIN9 CAB39 BCL6 EVL GYG2 TPM4 STARD3NL MAPK6 OTUD5 THRA CAMKK1 SRPK1 SLC7A7 SPTLC3 FIZ1 TGIF2 NUTF2 NUMB BID ZFAND1 ZNF445 QDPR KIF18B EGFL7 CEMP1 PLAGL2 EZH2 WDTC1 ZSWIM7 STIP1 TMCC1 PON2 KLHDC2 MALL ETFA ZNF549 MBD1 RBMXL1 ZNF217 CNIH4 DGKZ MMP14 PFDN5 STEAP3 CACNB2 CDC73 APLP2 TIPARP CNTNAP2 LRRFIP1 TMEM126B KIRREL3 MEPCE CDC27 MAGED1 LIMA1 TNPO2 GTF2H3 KIF15 TSPAN1 MYL12A CELSR2 TJAP1 GLS2 DRAM1 SMPD4 TMOD2 PLEKHB1 SESTD1 CENPB FBXO32 GPN1 NRCAM ARPC2 SMAD3 CDH11 PARP9 PSMA4 FBXO22 GOLGA3 ERBB3 NOX4 SACK1H CDH1 GPR75 KCNN3 USP22 ARMC1 SLC1A4 TXNDC15 BCL9L SLC1A5 FRMD6 F10 UBE2H ZER1 ARHGAP21 CACNA2D3 TMEM43 ZNF324B NCK1 LGALS9C FZD2 CORO1C BTBD3 FUT2 MYO1E NSUN3 WDR73 GPS1 WWTR1 REPIN1 FAM111A ECHDC2 MFAP2 SYT11 PTPRA ADAMTS12 ILF3 SNCA MUC20 ENC1 CD160 CELSR3 TBCD TPPP3 CTNND1 KIF5A EPS8 CXCL11 HSD11B1 RIT1 PTER MDFIC ATP13A1 SRCIN1 LAMC2 CUTA NECAB3 RAB11FIP3 CFP CHPF2 SUSD4 CLEC5A PTGES2 DSC2 ATP1A3 IP6K2 CDA S100A9 DLG4 USP36 TRA2A SP100 OSBPL9 MACC1 GNG2 CNNM4 CDKN3 NDUFB2 TFDP1 TPPP SOX12 GRTP1 NCBP2 IL11 ACVR1 SPTBN2 GPRASP2 KCTD7 ANXA6 NRXN3 EFNB1 HNRNPC SYT5 PPP1R14B GEMIN6 DOLK SMARCA2 MLLT6 NCAPG2 BAK1 STAT1 RAB17 NEIL1 AP2A2 CAPG TAF1D DENND1B GNL1 NEIL3 MTFR1 PTK6 CD34 ZNF264 GINS2 FHL1 ITGB3 NRSN2 ZNF177 ARAP1 ABCA5 DAPK3 MAST1 CBFA2T3 AGTRAP ABCG1 SERTAD2 EPHX2 ITGB5 PNP ZBTB46 LOXL2 MED22 CLIC1 STK24 HOXC4 LTC4S ZNF559 NCOA5 EIF1 HK1 PACSIN3 GCNT3 LPP XPOT TECPR1 CCDC106 MAP3K1 KLHDC3 NPM3 SLC23A2 IKZF4 TMEM175 SLC39A10 MMACHC ANAPC5 ANK2 ZNF557 TNFRSF10D CORO7 TMEM91 RALGPS1 FOXL1 ANO1 NEURL1B ZFP2 FGD4 SYNGAP1 USP39 MMP1 UBE2C MAP1B SDHD EXT1 PAM CACNB4 OSBPL5 PODXL2 TSPYL1 CEP164 NT5C2 IGFBP3 ATP8B1 RAD51 MBNL3 CHST12 CABYR SLC5A3 NOD2 USP2 UNC119B TRIP6 WWC2 PTPRN2 TMEM198 FASTK MSN PPARD TCTN1 TLR1 TRPV4 CACNA2D4 ULK1 CASP7 TIMM13 GARNL3 AIFM3 TRIM16 REM2 CTCFL BZW1 ANXA4 PEX5 ELK4 YEATS2 INCENP ZNF737 CYB561D2 RBM23 ANGEL1 LAMA3 XPNPEP1 B4GALT5 CD68 PCGF2 SYPL1 SPOCK2 LHFPL4 SALL2 HSD17B2 SGTA VCL CTTNBP2NL CHST11 PLAUR MTA1 TP53INP2 SS18L1 TRIM67 S100A16 ERI2 PPP1R3G PLCB4 PPT2 PPIL2 SLC35A4 STAU1 GABARAP EDNRA RCAN2 DMPK BFAR CYFIP2 UBXN11 OCLN B3GNT5 OGDHL RACGAP1 PIM2 HTR1D WDR59 ZBTB7C ARIH2 SMARCD3 OSBPL10 DNMBP CCDC92 OCIAD2 RND3 FGFBP3 MAGED2 TGFA ADAM12 APBA1 SLC45A3 PEPD LYN PAFAH1B1 GTF2B CLDN5 TMEM115 ADD1 PACS2 CPT1B ANKIB1 HJURP HMGN3 TRIM5 TRPV1 CACNA1C MDFI SGSH SLC39A11 YOD1 UBA3 KPNA2 SNRNP35 ZNF589 DPH1 ZNF672 WIPI2 GPATCH3 IL22RA1 PCGF3 IL1RN PLEKHA2 ACACB PLK1 CNOT3 CDK10 PILRB TNRC6C HAUS2 EPHA2 INPP5K GCNT2 MINK1 MAPT CTNNA1 ZNF324 ITGB1 CHRNB2 SH2D3C SPATA2 MAL2 SLFN13 GIGYF1 P4HA1 REXO1 SEMA7A ST3GAL2 AGPAT1 SP110 PRMT7 LFNG GABRB3 LIFR REEP2 ECT2 SEC61A2 PRLR DUSP28 BSCL2 MAN2B2 P4HA3 FAM193B PIK3R2 EPOR HFE RAB42 ATG4D IRF9 PIGA GPD2 BACE2 NFE2L2 SIRT2 BTNL9 CENPF ZBTB45 MAN1B1 SDK1 PEG3 MITD1 RUFY3 DCTN1 RAP1B ST14 DUSP10 STK11 FAM120B PSMD1 RAI2 CUL9 SLC25A29 CUL7 EID1 RSU1 LRCH4 RFX1 ST6GALNAC1 SLC6A17 CLINT1 LIMS1 TBC1D17 ANXA3 POMC AKAP6 ZNF667 B3GNT2 NRAS NEURL4 CDH3 SH3KBP1 ERLIN2 ADAM10 EFR3A CASK PTPN14 ZNF429 WDR43 UBE2I TAF12 LRPAP1 SRRM3 EDA BCL2L15 GRIK5 TRIM6 RAPGEF4 TRPS1 APBA3 SPATS2L IL1RAP MCM2 ADK TUBD1 IQSEC1 ZNF404 TPBG TRAM1 UNC93B1 MAPK10 CEP55 NOTCH2 CYFIP1 BCL9 ZNF461 AVPI1 SLC35A3 ATF7 IQSEC3 PTP4A2 ADAM8 ST3GAL1 COL8A2 SLC35B2 SEC14L1 EIF3M RNF220 MAGI2 TRA2B SERPINB9 DOCK3 DUSP11 FLT4 TK1 RNASEH1 CALU FOXP1 ZNF512B NGFR ZNF485 SPAG5 WNT2B DDX52 PPP3CB NDEL1 SUSD2 B4GALNT4 UCHL3 CEBPB MORN4 RALB NCEH1 OGFOD1 GALNT1 ATP13A3 TAOK3 MGLL GFM1 VILL OSBPL3 MGRN1 KRAS LYL1 PHF21A WFIKKN1 FAM120A IFITM3 FXR2 VTN MR1 LMO7 FGF2 PPP1R3B VEGFB ZNF146 GOLGA1 UBAC2 RFWD3 TACSTD2 NRIP1 RABGAP1L NLGN2 TMEM231 ATP6V0E2 NXT2 LACTB E2F6 CPSF1 MDC1 NUCLEOLIN UCP2 NCALD NAV2 TMEM8B AHNAK2 CABIN1 STK38L SRGAP1 RBM14 TMC5 CPE CCDC57 GALNT3 RBMS1 ERGIC2 DIDO1 AGFG1 LAMB3 TUB RPH3AL KCNH1 RRAGA PCYT1A PARP12 KIF20B PIK3CA EHF MRPS10 SUMO3 TNFSF10 RFX2 DRC4 SAMD9 CHML UBD GPBP1L1 STAT5B JUP CPNE3 B4GALT1 LPCAT1 PACRG PRPF8 ADCY2 PKD1 PLIN3 AP1S3 RANBP1 MOCS1 LIN7B FYN EIF3I NISCH SGPL1 CRAT DLGAP3 MAVS MRPL14 CAMKK2 ATN1 AVEN CLCN7 ATP6V0D1 GBA2 MAP3K12 PTPRR RPTOR CHEK1 UBXN6 HAT1 VPS39 ACADVL IP6K1 GLRX2 TCF19 BACH1 VASH1 AZIN1 JTB PABPC3 MIB2 ROM1 LEMD2 RNF20 MAP7D2 SOX18 HEXA INTS1 ZNF419 AGT SEC31B SHROOM3 KCND1 DHX32 CYB5B ZNF267 TFPT ARL4C FUT4 SLAIN2 MAN2A2 APOBEC3B APLP1 ZNF746 GDF11 KCTD2 UGP2 RAB1A RAP2B YIPF4 DIRAS1 MYO5C PPP2R2B NLN CTDSPL2 CCNB1 ABCG2 XRCC5 PSMB8 UBE2D1 CERKL SLC45A1 PKN1 FUNDC2 GNAZ KRT8 PAK2 CKAP5 FBXL16 TC2N RADIL LRRC8A GNB3 TMCC2 SCAMP5 SYTL2 NXF1 TNFSF9 MTUS2 MTIF2 GART CNN2 TEAD4 NUPR1 FBXO44 PPFIA1 PAK3 CASP4 KIAA1217 INHBA VPS16 SLC38A5 UNC13A OLA1 SPP1 EFR3B ATP9A ITCH SATB1 TRIP13 OAZ1 LGALS3 CLCF1 PRSS8 KCNMA1 UBE2E3 LYPD6B TSPAN33 ADM2 GPLD1 CDK2 SYNGR3 CD47 RAVER1 TIGD6 ITGAV DYNC1I2 DZIP3 EIF2AK2 TIMM17A HIPK2 CLEC3B ZNF439 SIVA1 TUBA1C IL18 SSRP1 PRDX1 NUAK2 OSMR AKTIP PIP4K2B TET3 PRPF39 CLIP3 HCN3 TFPI GNPNAT1 NEK2 TUFT1 DCAKD RHOBTB2 KIFC1 COL12A1 KCNJ15 CLPP WASF3 ERBB2 TNFRSF10A FAM111B PPP1R10 GPX3 GRIPAP1 PLD4 RBM5 ZNF770 CILP2 HSD11B1L LRP3 ATP1A2 SESN1 DENND2A SYNGR1 ZFYVE27 ABHD4 PHLPP2 SEMA3G SCN8A P2RY6 VPS37C TNFRSF12A APC2 CCNG2 TAF6L ZNF141 SLC38A1 KBTBD6 KIF5C HMGXB4 TMEM179B PLD6 WDR5 RPS6KA4 S100A11 ASGR1 DPM1 PTPN4 ANKRD54 ZBTB40 PLS1 GMEB2 WDR81 ELMO1 CLIC4 ENOSF1 DMAP1 ABCC3 MAP1S ZNF578 FOXP4 TRIM66 CSNK1G2 KATNB1 ZDHHC17 CCNF SERPINF2 NAT10 RAB36 OTX1 TSPYL4 ABHD2 SYMPK RAD17 KRT19 CCDC22 ABLIM3 ATF7IP CDK14 ABCA3 ZCCHC3 ERAP2 GPBAR1 ZC3H12B DHFR SEMA4D OAZ2 ATP11C SKIL ADAM17 LIMK1 COQ6 SLC25A44 TRIP10 PRKACA DTYMK CARD11 SFXN5 PRRT2 KRT18 MAPRE3 CCND1 ZFAND6 GABBR1 TSC2 SULF2 EVI5L HSPA4 SCNN1A SLC41A2 CDK6 EEF2 PDCD10

Column: 41598_2025_24352_MOESM3_ESM.xlsx-paragangioma-Genes
Genes (738): SNUPN MRPS14 RALGPS1 RNF26 MAN1B1 PIP5K1A TJAP1 RAB9B TRMT2A RASL10B SLC7A5 VCPIP1 SNW1 STAU1 TEX10 ZNF404 SFMBT1 CENPQ LZTR1 HSD17B4 NEK3 MOCS3 MBD1 PON2 ASGR1 ATP13A1 NUP50 HLCS MBNL2 DSEL TTN STUB1 RAE1 CANT1 CSNK1E KIF24 MFF DUSP1 NEFH NCAPH CCDC80 CA14 SRC SFTPD LLGL2 LYNX1 KCNAB1 TET1 SESTD1 PLCB4 CAMK1D TRIM68 SP140L MCM3AP IWS1 MAPKAP1 GALNT1 CABIN1 HOXD3 ZHX1 TWIST1 ZNF732 STOM ZNF594 TRIM65 PCDHB8 SLC40A1 CASZ1 IDH3G ZNF652 EIF1AD HMGCL MAPK3 CPS1 PARP9 GTF3C5 CSGALNACT1 ST3GAL1 CAMKK1 LIN9 JMJD8 TARS2 KLHL25 ACOT7 SYT15 ANKRD11 RIOK1 ATP6V0C ARFIP2 FGD4 CTSZ CDC25A IGFBP5 SH3KBP1 RANBP1 GIPC1 MSH5 TICAM1 SGMS1 SPOP SLC19A1 MTG1 SGK3 MTMR14 GPD2 HS3ST2 ZNF431 CLDN23 PARP6 BMP4 GDF15 MRPS9 ASB2 SMARCD3 RAD51 YIF1A RNPC3 REV1 ACBD6 MAST3 STMN4 SLC35C1 PPP1R13B MGAT5B UBE2I ZNF578 BRD4 PTPN3 SLC16A14 IRF2 ZSWIM7 NDUFV1 ETV1 LOXL4 ITGBL1 CDC42SE2 DDX52 PTMA ESM1 BCCIP ETFA ZNF572 ACSL4 MAPRE1 SCO2 ANK1 AKTIP EAF2 MSL3 RAB11FIP4 MAPK6 CCNB1 ELOVL2 PKIA HOXA3 OAZ1 KIF15 PLXNB2 ADCY3 CCL3 ZFP62 RTF1 SHPK PER2 BAG1 WDR54 ZNF418 CIAO1 HDAC11 LIN7A ZNF662 ATG4D PLAGL2 MAP4 ZIK1 TSPAN33 ZNF300 ZFAND1 PTPRO MAGI2 FZD3 SELE ACVR2B ZSCAN22 ZNF559 DHH POM121C CHCHD10 ECT2 CSPG5 SLC4A4 EEF2K CGNL1 PDZD2 SBK1 NFYA CHD8 EPB41L1 SGPL1 LMO7 APBB1 BPGM NFASC CDON GRIK5 POLM RNPS1 PTCD1 PIWIL4 MBTPS2 DAG1 CWF19L1 YIPF4 FARP1 KDELR1 LIMK1 FGF1 ACP6 ARL6IP5 CHKB SLC25A5 SV2A KRT19 TANK ZC3H8 DOK3 GJD3 SACK1H CIZ1 PRMT5 MNAT1 KLF2 ZNF502 EFNB1 TCF19 ZNF410 ZNF398 MAOB TOM1 MAP1S INTS5 DUSP8 INMT PHYHIP SETD5 CASP7 ASCC2 CHEK1 FBXL5 LIG1 CTPS2 PPA2 ZNF439 ADAP1 ZBTB26 HOXA2 SCP2 NRL TMEM127 DHX40 EDA2R ZNF554 FANCI PTPMT1 ESRRA ZNF100 NEURL2 SRPK1 RAC1 RNF8 SMARCB1 SPRY4 DRG2 LRFN4 ZNF473 OGDH CABYR SLC41A1 RBMX FANCG ERBB2 STOX1 BCAS2 S100A1 NUP133 SMARCA4 MLXIP CPT1A PIM3 INSIG2 TSC2 TRIM67 NME2 IRF5 MDK ZNF585A RPS6KA4 LHFPL4 SPATS2 RALB MGMT RPE RAB40A SNPH RPP25 ATP8B1 MAVS PKNOX1 TOR3A GNAI1 NSD1 ZBTB5 ADAMTS8 TEAD3 GOLGA1 MTSS1 DEDD TRIM16 EIF4G2 DDX54 RNASEH2A CDK16 TIMM8A ARHGEF7 RBM14 PHF19 RAP1GAP SLC5A3 STMN1 CDCA8 GTF3C4 SNRPB DNAJA4 COX15 POM121 AGPAT3 PGRMC1 TET2 DYRK1A CORO1C PABPC1L GINS3 ERCC3 PPIL2 KANK2 RTN2 EHHADH PDP1 GALNT6 ABCB7 E2F4 PARP12 CRYZ NEDD4L LMF2 DOK4 EXTL2 INCENP TAF7 ADPRHL1 CDK2AP1 TRAF3 ZNF236 UBXN4 TOX2 NCAPH2 SIRT2 SCCPDH RAB36 SNAPIN PDRG1 ITM2C CHST10 GALC TMEM79 STX7 RANBP17 ZNF215 CHST8 YOD1 EIF3M PI4KA FSTL4 TRAF7 ODC1 TAF5 TNFSF12 NCK2 SSBP3 CEP55 EFR3A HMGN1 CYLD N4BP1 POLR2C SLC25A29 RNF123 MGAT4B ATP6V1E2 SLC36A1 CELSR3 LOXL1 MED22 RGS19 NPY1R REEP2 FBXL20 CNIH4 ITGB1 TCEAL7 VAMP3 CBX2 HTATIP2 MAP3K9 TDRD3 ZNF605 CH25H MCM2 PYROXD2 PIGQ ETNK1 USP19 ABHD14B PPP2R2A GPX7 ENOSF1 STAT5A SRRD TMC8 MST1 PHF21A AUH MAPKBP1 BCAP31 ZNF622 ZDHHC3 ZXDA BTRC ZNF772 LAMA3 KLHL2 ZFYVE1 DVL2 SERPING1 SNX5 MYLK4 ZNF496 RARRES2 NAT10 HOXA5 SRD5A3 CDCA7L VCAM1 FAM111B HSD11B1L ALDH1A3 CENPF AMPD3 DENND1A POLD1 LSAMP NLRX1 CHRNB4 FHL1 OTUD7B SMG7 CAB39 XPO4 SNAP47 CLCN5 CRNKL1 CUBN SOCS2 PEX14 MED15 PANK1 RNPEP CXCR4 CYB5R3 ENTPD5 NUDT13 BEND3 STAMBPL1 MAF1 GPSM2 ISYNA1 MOGS BLM VRK1 ASCC1 CHPF ST3GAL5 COX19 EIF2S1 REXO4 EEF1E1 NDUFS2 PIK3CD SLC25A13 TSPAN17 XYLT2 ZNF138 MIOS USP39 NEK2 HPS6 NFKBIL1 ABCF1 PRDM15 CEBPA NPEPL1 RSPH9 CHAF1B SMG5 ZNF324B MSN POLL SEMA4B PAIP2B XRCC3 UBXN2A TOP1MT GALK1 DNHD1 ZNF384 ZKSCAN3 ZC3H7B WDR5 ECE1 WWC2 RYBP DCAF8 TMEM132A LRRFIP1 MDM4 ZNF609 PDE6B LTB4R2 PKD1 MAP1LC3A ARL5A PMEPA1 AEN TYMS RBX1 ABCC5 ZNF677 SSPN YY1AP1 ZBTB25 COG2 DND1 IGF1 FANCE POPDC1 PGAP2 STRBP FBXO10 SERPINB9 CUL7 CHD4 PRDM8 IMPDH2 IPO9 TPPP3 CDKN3 CELSR2 ESCO2 VPS28 FMNL2 PHOX2B TELO2 ZNF71 SLC25A44 EZH2 SYMPK TMEM101 CPSF3 MRPS28 IL1B NIN ZNF274 NUCLEOLIN PAM RCBTB2 LMNB2 CD40 UBE2E3 ARSD DHX30 AKNA NLRC4 RFC5 ZNF320 MYO1B KCND1 ATIC TFB1M PARVB ZNF706 AMBRA1 ZNF326 C2CD4B PAQR8 GEMIN4 DONSON B3GNT5 BCOR RNF41 SGSM1 FKBP4 TRAM1 XPA PEX10 CCL4 MAN2B1 MLH3 AGT BUB1B SAMD4A RRP1B HMGB3 NME4 DNAJB6 ZDHHC16 SLC41A3 CNTLN AKT1 SBF1 FAT2 NOP58 G6PD PTER KIF20B PTPRD LBR CEL PITPNM3 TLK2 PDXK C5 BRD1 HPS1 ATP7A RFXANK METTL8 CRY2 ACVR1 FANCC CLK3 AASDH HSF4 ZXDB MTHFD2 MRPS6 EXD2 UBE2C FLYWCH1 ARHGAP17 VASN OGFOD1 PNKD CWC22 CYGB CEP192 UACA ZNF154 TUBGCP2 PPM1F ADAMTS13 DLG2 ZNF135 OCIAD2 RANGAP1 IFITM1 BHMT2 H6PD TCF20 UHRF1 CCNC RAPGEF4 POLR2F COMT UNC119B UBAC2 RSU1 FBXO22 STK33 ADNP2 LHFPL2 BRD9 VMA22 XKR6 CUL9 CNNM2 KIFC1 TTC19 XRCC5 UROS RNH1 VEGFC ZNF280B ALG12 RAP1GAP2 PSEN1 ZNF738 AP1B1 SYT9 HPS4 FNDC4 ZNF101 BTBD2 TIAL1 JMJD4 QRSL1 GORASP2 PCBP3 ABLIM1 TP53RK PPM1E TRIM11 LMAN2 TIMELESS MEN1 FOXJ3 PCDHB10 ZBTB39 GIT2 ARFGAP3 TLR1 CDK11A DOLK AFF3 TIGD2 ACSL3 EVI5L C3 SCAMP5

Column: 41598_2025_24352_MOESM3_ESM.xlsx-occular_melanoma-Genes
Genes (764): SATB1 STOM CYGB MAGOHB BOLA3 SFXN5 LHFPL2 ARF1 SLC6A6 SDC2 DMD TM9SF1 P4HA1 WDR82 AKAP13 RBMXL1 SLIT1 LDLRAD3 DAG1 MRPL43 GJA5 CCND3 CELSR2 CD300A ZNF177 EXTL3 KCNJ14 VPS28 CEP68 SYNPR LFNG SHE CNTNAP1 ZNF264 FOXL2 AP1S3 COPA CTNNBIP1 MFSD1 CRELD1 ABL2 ANO6 CADPS2 POLL NDUFB3 TSHZ1 CCR5 MCM2 ERBB3 TIGD2 SERPINB9 RAF1 RABL2A KCTD6 SLC36A1 MAD1L1 TET1 DAB2 SIGLEC10 TNK2 MBD1 ZXDC SUMF2 PAM TMEM208 CAMK2G NCKAP5 HEXB RNF19A SERPINB6 MTMR14 NACC2 SP110 GCA JTB TMEM101 PARVG SPP1 TSC22D1 MANEAL CORO1A PCNA TSPAN33 ADCY3 SPAG1 EIF2S1 WIZ FLYWCH2 ZHX3 TIMM17A TMEM17 SLC25A26 CGN PLEKHG3 TOM1L2 AIFM2 ZNF578 EDNRA LYPD3 POLA1 FUT4 IFI27 TNFAIP8 POPDC2 SORBS2 BDKRB2 TES MTMR3 GFPT1 DET1 HM13 MFAP2 CECR2 PNP STRADB CDC25B TMEM8B GEM GNB5 B2M GTF2H4 ARPC1B ATP6V1C1 FLVCR1 ZNF616 GLIPR2 BRD3 COQ6 NFIA POR ZNF154 IL1RAP TJP2 UBD EPS8L2 MYO1F GIMAP4 CEP164 CHAC1 LTB4R2 ZBTB39 ANXA4 GPM6B ACACB KLF11 JUP GGPS1 LPIN1 GSTM2 ZNF418 GLIS2 MAP3K12 PPT2 PLEKHG4 CCNG2 SLC45A3 GALM EEF1A2 BMP8B EFR3A MGST2 ORAI2 SFMBT1 USP25 DSN1 TBL1X FAM3C DENND1A PASK YY1AP1 MTG1 EFS CCDC57 ITM2C PTPRE PAG1 CTNNB1 BCAT1 XRCC5 TPM3 CBS TCF19 TESK2 HIF1AN PSMA4 EPHX2 LEF1 GFPT2 P2RX6 FAM50A VGLL4 OSBPL3 GRID1 UBE2E1 UBXN11 ZSCAN18 SLC11A2 ZKSCAN3 AUP1 GJA3 FANCE SUSD2 HFE PMM2 ACVR2B MAP1A SGSM1 ZNF512B DDR1 NISCH SLC39A11 OBSL1 C1S EMB ADAM12 CHST11 RNPEP WIPF1 PWP2 SOCS2 GARNL3 FMO4 EHD2 KCNIP3 ZNF174 OTUD7B TSEN2 SMARCD3 GPR37 CELSR3 RBM20 APBB1 MLF1 NOTCH2 ZHX1 ELMO1 MRPL45 ABI3 ENOSF1 MSC AP3B2 NCAPH DDX11 FBXO17 ATP8B1 TRAF3 MYLK4 PAIP2B IQSEC1 KIFC3 PLAGL2 SHC1 TNXB TP53RK TECPR1 DHX30 NOAZFP SPARC PLXNA1 MRPS14 ST3GAL1 SLC6A16 TRAK1 SEC13 SH3PXD2A PFDN2 FLI1 IMPDH2 PBXIP1 OTUD7A TRAM1 PXDN ZDHHC3 TRIM65 DUSP14 TBC1D1 ERRFI1 PLOD3 WHR1 DTYMK TGIF2 CDC25A ELL2 GSS TP53I11 AP4S1 LRRFIP2 RAD54L2 IL12RB2 MYO9B ARHGAP19 ZNF589 RELT PTCH1 PLSCR4 MED22 ZIK1 GLRX2 SNIP1 ME3 SNUPN ADAMTS4 ZER1 DLGAP3 SULF2 RAB42 FXR1 ZNF544 LRP8 IKZF1 PLEKHG4B EHMT2 SLC6A15 HMOX1 LIMS2 XPOT GLB1 ARPC2 MIB2 SLC7A7 RAB7A TACR2 IKZF4 ZC3H7B LAPTM5 MAFB TEAD3 CLEC16A EPM2A TRPV1 DUSP18 TIPARP SUPT3H BTRC CALU UNC119B BCAP29 THBS2 FBXO4 HES6 MGLL OSBPL2 USP11 OVOL1 ADAM15 PREX1 MGRN1 CRY2 GUSB GPRASP2 RAB11FIP1 IGSF11 PSMC1 EHHADH TIMP3 PML SLC7A2 HDAC4 ENTPD6 RXRB SLC41A3 BFSP1 ABCC4 GJD3 COMT CDH1 TRAK2 RGP1 HDLBP CEBPB TJAP1 TM6SF2 SH2B3 BFAR CADM1 KREMEN2 RPL22 YDJC GPNMB RPL32 EZH2 PDXK ARHGAP21 WWP2 RREB1 PSMG3 RPSA TNFAIP2 CREM GNAI1 HCN3 ZNF610 EEF1G WDTC1 ITGB3 DALRD3 MR1 NDRG2 PPARD ZDHHC15 TRIM13 PITPNM3 TOR3A MST1 SOD1 PITPNC1 TIPE2 NDUFB8 PKD1 MSN ABCC5 ZNF71 MYOM1 SFXN1 AGPAT4 TLR1 KCNA5 CNNM4 PLEKHM3 SETD5 FZD6 SEC24D SACS ABTB1 FSTL4 NLRC5 COMMD6 KDM6B RPL35A CHPF2 DUSP8 TMEM119 ARIH2 SEC22C IRF5 ERC1 ASTN2 GPC1 SLC8A1 NEIL2 CKS2 CELSR1 ABCC9 GPR143 DGCR8 ATF6B RBMS1 SH3D19 CIRBP TMEM43 AMMECR1 NDUFA1 KDM4B CNIH4 ZFP82 LCP1 RECK RBX1 HTATIP2 CAST RAP1B SIPA1L3 RHOBTB1 EIF4A2 PTP4A3 PEX5 SLC38A9 GNAS RAPGEF2 SSBP2 SNX16 FOXRED1 CDC27 AQP1 TIPE3 GDF11 MMACHC KCNE3 GBA2 PER2 MORN4 XPNPEP1 SRD5A3 MXI1 VPS13B AZGP1 CCL5 ZSCAN5A LRRC59 PSEN1 MFF SIPA1L2 SCRN1 C1QB ATXN7 CLDN7 TTPAL SGCD NEDD9 ZNF407 GFM1 P4HA2 FZD7 EHMT1 NDUFAF1 ZNF165 LSM6 PEPD SPAG16 P2RY6 DIDO1 TRIM39 CD109 EMP3 ZNF395 BEND3 KLC4 DRC9 TRIM68 SETBP1 PIK3C2A PFKP CDK2 VMA22 MID1 TMBIM4 NDN CHMP2A TSPYL1 IL17RC MTFR1 SPTB TUBA8 TYMP CUTA RBM15B EIF4G1 TRPM2 HLCS NFRKB KCNK2 ROBO1 COL18A1 KLHDC3 C2CD2 RADIL SPIRE1 FHL3 GYG2 CORO1C ASS1 AIFM1 COL22A1 AP2M1 ABHD14B PCBP3 RBPJ SLC47A1 CHCHD4 ESD REEP1 COL12A1 ANG FRS3 ENTPD1 LTBP1 SMURF1 ZNF662 ZBTB22 SVIL MRPL35 RCAN3 ASAP1 ZNF135 RRP9 PSMB8 AKT2 TRIM27 SLC15A4 ZNF549 IP6K2 FOXO3 PRDX4 RFTN1 CCL3 IP6K1 ATP6V1H CHRNB2 RPL24 TMSB15A MRPL24 FBXL2 PHC2 SEC14L1 SF3B3 HYAL1 KCNS3 ARID5A WDR48 SHC4 IPO9 EXOC2 DYNLL2 HSD17B8 ZNF677 RBPMS2 ACSL1 PTK2 PARL TSPAN14 FAF2 DVL2 SIRPA TNFSF13 SAR1B ARHGEF18 TGFBI PCDHB2 HDAC11 ADM2 ADCY6 AMOTL2 SOAT1 SRCIN1 EZH1 PPP1R3B TRPV2 FAM193B CIZ1 HEXIM1 SLC39A1 CHST3 ITPA TMEM91 TMCC1 TMEM107 USP4 YEATS2 ARHGAP27 USP19 SNAPIN CETN2 ACSF2 HNRNPUL1 PAPSS2 INSR ATP13A3 SYMPK PSMC5 ARL2 PRR5L SGCB ZNF608 FDPS STEAP3 MTUS1 CPEB4 RTN2 PPARG SPRY1 RASSF5 RBMS2 TMPRSS5 PRKCD EPPK1 F2R RNF8 YWHAB NEK4 SNX25 NECAB1 SNRPG VCPIP1 PSMD6 TPM4 TNPO2 PLEKHF2 SEMA6A SLC16A6 CTDSP2 GTF3C4 SH2B1 PRICKLE2 QRICH1 DAXX EEFSEC JAG2 SH2D5 DIXDC1 CYP51A1 NDUFB2 PTPN1 OSBPL10 STAT5A CARD11 PACRG HAUS2 VHL FYCO1 CTSK TPST2 PDE4B MRPS28 CDCA7L TUB LILRB2 ZBTB47 BBX RPS20 RYBP ABCA3 FRAT1 ASRGL1 PDCD4 REXO4 FTH1 MDC1 AHNAK2 NLRX1 ZNF185 FOXD2 BBS1 KLF12 SPN AMOT PDCD6 KPNA2 NTNG1 RNF123 LMLN CCDC80 ZNF554 PACSIN3 RANBP17 EVI2B CRIP2 CHD7 UQCRQ ZBED3 MAP4 TLR5 LYN IGF2BP2 ZNF423 LAMB2 SNX15 UCHL3 ULK1 LAMA4 CPD PER3 SNAPC4 TCTN1 SMYD3 ITPR2 NID1 INCENP TNFRSF1B PALM RARB RCBTB2 DYNLL1 ABCB8 E2F5

Column: 41598_2025_24352_MOESM3_ESM.xlsx-mesothyloma-Genes
Genes (690): SIRPA HSPG2 MYB MID1 FLNA PDZK1 RHOU CARD10 TST GGT5 MLH3 TSPAN9 KPNA2 FAR1 RRP1B SHROOM1 CIT RAD50 CNOT3 ACSL5 KCTD2 NRL SELENBP1 DHODH RTN4 RAC3 COL11A1 NOS3 MAOB FMR1 TOMM40 PPP1R3D SOX17 KIF18B VPS18 ZNF395 IGF2BP2 SDHD ERAP1 SYNCRIP TBKBP1 XPR1 PDZD2 DMPK LDLR RABGEF1 COL5A2 YPEL3 GFPT2 DTYMK ADCY3 ITGB1 POLD1 ITGA1 PSMB8 MFGE8 FBXO2 FBXO8 SPATS2 UHRF1 TIPE1 XPOT FUNDC2 NAV2 CACNA1C MYO1B UGP2 BCR DDAH1 LTBP1 TAPBP CASP4 RND3 SLC39A10 STIP1 CENPF CALML4 CEP120 KDM4A CACNB3 PHF19 GATA2 H6PD MRPS18B VILL MFN2 KIF15 TPT1 GPSM2 CCNE1 MDK ZMAT2 SLC25A37 IL18BP DBN1 SLC1A5 UBE2C ZNF429 NDST1 TIGD6 IPO9 HMGCS1 CCR2 POLR3G COL7A1 MED9 UBE2M NT5DC2 TBC1D2B FAM111B TWIST1 SLC4A4 NEIL3 MPHOSPH8 STC2 GNB3 ZNF563 IRF9 THTPA NMNAT2 TRIP10 CDCA3 TCF19 SIPA1L3 NCAPG2 YPEL5 SCN8A HSD17B8 CYSLTR2 ZBED4 ECHDC2 PDE10A TRIM26 HBP1 MANEAL PYROXD2 ROBO1 TPM4 QSOX1 RIT1 SHC1 TSGA10 CHKB ZNF257 BTBD3 ESRRA PARP9 CCNF BZW2 KDELR1 NXN ADAMTS12 FAT1 TUBA1C TP53INP1 S100A16 MFAP5 TRIM5 ADM2 CCNY ASAP1 AZI2 MYO9B ADH1B PLCD1 BUB1B TBXA2R CHAC1 FBXO17 GDPD5 SH2B1 MTCH2 ARSI CALU CDK4 SYT7 FBXO6 RABGGTA TMEM183A HECW2 MYO5C DDR1 PLK1 SS18L1 BTN3A1 DMKN IGFBP3 CCND3 NUP62 EPHX1 SV2B CCNDBP1 PFDN2 EPOR GEN1 CDCA8 TNFSF13 EDA EML1 EMB FNDC3A C3 CNOT12 NAV1 ADARB1 SGMS1 SLC16A3 ANXA11 EZH1 CDKN2D PKN3 FMO4 TRIB3 FBXO44 OXTR SDC1 PER3 CLIP2 SGPP2 SH3PXD2B TAF8 CAPRIN2 KLK10 CNN2 ZFAND1 EAPP EMP3 CDCA4 ACOX2 ZNF506 FBXL16 TIPE3 NR3C2 NOX4 GRIPAP1 FANCI SLC19A1 CADPS2 THBS2 LGALS8 DCAF12 ZNF208 PAX6 LY6K YWHAQ LGALS3BP AP2B1 TBCD MRPL16 CGN FKBP4 SGTB EZH2 TNRC6C PEA15 SH3BP4 DNM1L TSPAN4 RGL1 CELSR3 CLIC5 MAPK6 GPR176 SLC35A4 SSC5D SPTLC3 NOP2 EP400 RNF13 RAD51 MED7 GALNT1 NPY1R XYLB ARHGEF10L BOC NEK2 CASP8AP2 FYCO1 NCOA4 KLHDC2 TK1 MCM2 IL11 RPL22 EPHX2 CAB39L SNX1 ALDH2 CNTNAP1 PLSCR4 VCL CDC25A CD276 NRBP1 GEMIN7 AXIN2 PLK2 SEMA7A DSC2 LAYN ULBP2 ERBB2 SPIRE1 LMBRD1 BTBD10 GCA IMPDH1 BCDIN3D DNMT3B ATP8B1 PCNA LOXL2 TNC PPP3CB BCL6B MYO1E THBS3 SAMD14 HK1 NCAPD2 SMC4 IFRD1 RGS3 C1S PRR5L TTLL7 FGGY GRB7 ZNF473 APC2 PRSS23 CBX2 ABAT SLC39A6 DST ADRA1B SLC26A4 ECE1 FSTL1 FBXL8 RALGPS2 DEGS1 PLCB4 CXCR2 CPT2 KIFC1 ZHX3 KLK11 PLXNA1 SLC19A3 COL1A2 COL12A1 CHTF18 TSPYL1 ATP7A MSLN SLC20A2 NRM LFNG SLC2A1 NUP188 ABCB7 L1CAM ENO2 RACGAP1 MAPK3 MAPRE1 CTDSP1 TPM1 RHOBTB1 TRIM27 RBM24 ITGAV PODN KLC4 FDPS ISOC1 SPAG5 MYO6 TMBIM4 FIGNL1 VAMP3 USP6NL TRIP13 RCAN3 PRLR BMP1 BEND6 VMA22 MSC LOXL1 ARAP1 PXN LTC4S NUDT13 TRIM13 STX1A IFT140 IFIT5 LRP8 S100A2 MDFIC FAM8A1 PAK2 ZFP2 PLAT CEP55 SLC6A9 IFITM1 IVD ACOT7 INCENP DLGAP4 CARHSP1 MTHFD2 FKRP ZNF43 HMGA1 TGM1 IRF2 PXDN ORAI2 SV2A KLHL31 GPRIN1 CTHRC1 NDRG2 RNASEH1 MRPL49 CCNB1 IL27RA PDCD4 SNX33 FBXL5 SKP1 CKAP5 CHPF2 CPS1 TCF3 CSPG5 CFAP263 CORO1C KCTD6 LMNB2 PCMT1 HPS6 PLAU DGKZ ABL2 ZNF76 CD109 N4BP1 POLE2 BIRC5 SRGAP1 CDC42EP3 SEMA6D GBA2 SLC39A8 NDE1 FHL3 SLC43A3 PCDHGC3 MAP7D1 PRSS16 PER2 LIG1 TMC7 GATAD2A LRFN4 OSBPL3 DHRS1 DENND5A NFE2L2 TDRD3 ARL5A GNG12 PMEPA1 SEMA5A CDK5R1 STAT5A EDIL3 TSTD1 P4HA1 SLC25A42 PDPN PHLPP2 PRMT1 RARRES2 PPM1G HSPBP1 ZNF483 ADAM12 CDH6 DUSP14 HOXB6 RIN1 FIS1 ATF6B CCDC14 DYNC2LI1 THRA NAPEPLD PPARGC1A RALA TPM3 NPC1 BAHD1 GOT2 SYT11 TMEM179B BRCA1 C1RL FBN1 DSN1 ESCO2 SLC39A14 DDAH2 RRAD RNF10 SLC7A5 VEGFC ACAN RAET1E CDKN3 SLFN13 HINT1 TOMM34 UNC5CL RAB40A TP53I11 ATAD5 TGFB1 HOXA9 ULK2 STMN1 ITGA11 PLEKHH2 ACSF2 SERPINE2 SRPK1 ST6GAL1 THY1 SPOCD1 SLC25A4 RORC MCM7 RNASEL WWP2 INMT PDLIM1 BBS1 SLC67A1 NFKBIL1 NTNG1 BAG1 ACTA2 HOXB4 NDRG1 GTF2B GDF11 PALLD CCT6A GINS2 NEK6 ZNF71 TNIK ECT2 SACS ZNF587 ABLIM1 WDR48 ADCK1 CHEK1 ZNF37A TAGLN RNF14 DNAJC9 SOX6 KCNH1 KRT80 PACS1 CDK6 NAT14 HJURP TLR5 SCHIP1 BLM ATP6V1H FZD2 SMARCA2 CREB3L1 TPPP3 AP3M2 PPP1R10 MYADM MIER2 CSNK1D TRIM38 SUSD5 MRPS27 TAF7 CASP1 TUBA1A TLR2 GPBP1 FPGT CAMK2A SERPING1 DENND2A WWC2 TEF EXO1 FZR1 CHN1 S100A11 POFUT2 SERPINH1 TMEM59 ACACB CENPI CKS2 CHAF1B B3GNT5 DONSON NEURL2 STARD5 TGFB1I1 MCTP2 NID1 SFXN1 NFIA TYMS CREB5 RERG TIMELESS MACF1 IGF2 SP100 TC2N RECQL4 PEX19 ENTPD4 COL3A1 ADAMTS5 PTGDR ABCC4 TNFRSF12A BRD8 ZBTB7C NCAPH CNOT4 VPS52 VPS13D PTPN3 LZTS1 KIF20B FANCF PLOD3 CRY2 RNASEH2A GPX7 SACK1D IQSEC2 FRMD6 SEMA3B CCDC120 R3HDM1 MLLT11 CBX1 AUH INHBA ZSCAN22 KIRREL3 GHITM CPD BRSK1 RBMXL1 MYH10 TMEM86B CABYR SUMF2 RAB9A ZMYND11 NUTF2 ZNF737 NFU1 SPARC SCP2
